Gene lists read by software from the paper's tables and supplementary files (Rummagene). Names were converted to human gene symbols, whatever the organism studied; row order is not kept.

Genes (9): FAS, LAMA4, MYH11, PML, PRKG1, RAC3, SLC8A1, TRAF5, WNT2
Column: bsr-38-bsr20171571.nxml--Adjacent_gene
Caption: tissues adjacent to cancer, were identified. We finally selected nine mRNAs and 13 lncRNAs (**Table 1**)  Gene chip screening resultsPRKG1LAMA4MYH11WNT2PMLFASSLC8A1RAC3TRAF5

Paper: PMC6209587
